Paper: PMC12582342
Gene lists read by software from the paper's tables and supplementary files (Rummagene). Names were converted to human gene symbols, whatever the organism studied; row order is not kept.

Column: FSB2-39-e71163-s001.xlsx-ST2-Unnamed_1; FSB2-39-e71163-s003.xlsx-ST3-Unnamed_1
Genes (1439): TUBA1A, COX6B1, TRDN, CFL2, HSPB7, FER1L5, SAA4, PPTC7, NDUFS2, MYBPH, PYGM, IMPA2, PUDP, RPS25, CAP2, GANAB, SMTNL1, MT-CYB, VAMP2, ME1, AKR1C2, UBE2M, H1-2, COX7A2L, CACNA2D1, CAB39, EEF1D, APOA2, ANXA4, DHRS7, CSE1L, NT5C, AGT, MLIP, ATP5PB, DBT, JPH2, ADPRHL1, TXNL1, ALDH6A1, EPB41, PACSIN3, ACAT1, CRYZ, ATP5PF, NDUFS7, ALAD, ACADVL, ISCA2, LAMP2, UQCRC1, BCAT2, RPL8, GOLT1B, MAPK14, PRXL2A, PPP5C, TBC1D17, GSTZ1, IAH1, FMOD, FAHD1, SMYD1, PANK4, ACYP2, DDX19A, ERAP1, COQ5, CDKL3, NIT2, PA2G4, UGP2, BIN1, PSMD13, SMS, GFM1, COX5B, IDH1, SSPN, ME2, ATF1, APOH, CDC37, DPYSL3, APCS, GAMT, GSTM4, UQCRH, CYRIB, BKGD, RPS2, ARF1, COL6A1, SERPINF2, DARS1, ERLIN2, ANXA3, CAV1, NSFL1C, VBP1, NAPRT, FAH, RALA, AP1B1, GDI2, PHPT1, NIPSNAP3B, ADSS1, RPS27A, SPTBN1, ALDOA, DDAH1, CDC27, TRIM72, PCCB, ACAT2, HP, ECHDC3, PSMF1, GPT, ADIRF, PPM1B, ATP5MK, NIT1, QARS1, JPH1, HDHD5, MYH11, EIF4B, TALDO1, UQCC1, LRRC20, PLEC, ITIH2, TAGLN, CPT1B, MYLK2, SPTA1, ASAH1, MT-ND4, VDAC1, NACA, PSMA6, KRT6B, ACTN3, CPNE3, TMX3, TPP2, PPP1R7, PTGR2, IGFN1, HNRNPA3, PAICS, RBP4, RNF114, CNTNAP4, FSCN1, ALB, SLC27A1, KRT5, PABPC4, ATP2C2, COPS8, MAPRE2, MYOM3, DDAH2, ANXA6, LMNA, RPL7, HBG1, PRDX2, CCDC33, YWHAE, ASPA, L1TD1, ADGRD2, BCAP31, PLCD4, RPLP2, MAN2C1, KLHL40, PRKAB2, MYL6, RAN, MT-CO1, PFKM, FTL, REEP5, HNRNPA2B1, PON1, GSTM1, PHB2, HADHA, UBE2K, PTPA, STIM1, CMPK1, LDHA, CLIC4, TUFM, RSU1, PRKAG1, OPA1, EHD1, PAFAH1B2, VARS1, NAMPT, ECI2, DBI, ACTN4, XRCC6, NDUFS6, ACSL1, FGG, HSPE1, SYNJ2BP, DOCK7, CNBP, GLO1, RPS28, BZW2, TMEM43, RPL38, TMOD4, AMPD1, TLN1, CCT4, VDAC2, HRC, H3-4, PMPCB, ADH1A, PSMB1, ETFDH, PHKB, PTCHD3, SNTB1, SAR1B, STAC3, MECR, DCPH1, TPI1, WDR87, CD36, TNNC1, DMTN, PGLS, IDH3G, AFG3L2, MYL3, UBA1, TDRD15, PDCD6, DRG2, DCXR, YWHAH, PSMD1, GATD3, IPO5, CAMK2B, FHL3, USP5, NDUFB10, COQ8A, ACOT2, ATP5PO, FHL1, AFM, COL15A1, CKMT2, MAPK1, CHP1, BCKDHA, CTSD, SOD2, NAP1L1, CALR, SERPINA1, GOT2, NAXE, RTN4, APEX1, NNT, GSPT1, CAVIN3, FTH1, ABHD11, PRKCSH, TIMM13, LRRC47, UBE2D2, SLC25A20, TMEM198, PKLR, MICOS10, MYBPC1, BCKDHB, TWF2, SYNCRIP, LDHD, STAT3, MAOA, ANXA1, HLA-DRB1, MB, TIPRL, SERPING1, MYH7B, ATP5ME, PHB1, TIMM9, AOC3, PROB1, ATP5MG, BLVRA, QDPR, ARPC4, AKR1B1, DSG1, LXN, USO1, RAB7A, PGD, ABHD14B, PLAA, STX4, LGALS1, PDHB, MTPN, CUL5, TMEM143, FXN, METTL26, GSN, F2, HSPA8, MYBPC2, RNF123, ACOT13, TMEM38A, GRPEL1, PPM1A, PRMT1, CAPN2, GSTP1, SEC22B, DLAT, RAD23A, RAB5B, PDLIM1, FKBP3, MAOB, VAPA, PLN, EIF5A, DDX39A, NDUFA2, NDUFV3, SUOX, EPB42, HNRNPH1, ACADS, CFB, TF, PSMC6, EIF1, CMBL, AAMDC, NDUFA6, PPP1R3A, RPSA, CUTA, SLC41A3, COPS6, TOLLIP, HRG, FLG2, COL4A1, PURA, AGL, PSMB6, OGDH, ST13, NME1, DCTN2, CAND1, PSMD14, HNRNPK, POLG, HPR, DHX9, ALDH1B1, HMBS, DUSP28, KRT16, GCDH, CCT8, PFDN5, PFDN4, MT-ND2, EIF5, SMTNL2, PRKAR2A, PPP2CA, RPN1, SGCD, ABRA, RBX1, AIFM1, SYCP2, HUWE1, DHRS7C, RPS3, DGLUCY, ACO2, NES, SMAD9, RAC1, SAPCD2, OSBP, DCTN3, AARS1, GLRX5, RPL24, PSMD9, CZIB, HSPB8, DENR, UBE2V1, RTN2, S100A1, CKB, CHCHD2, JSRP1, DNMT1, COXFA4, KPNA1, H2AC4, KPNA4, PLIN3, UBE2N, ATP2A1, TXNDC12, IVD, SUCLG2, TST, CAPN1, ANKRD2, PCBD2, YWHAZ, CP, YBX1, ARL6IP5, RNF7, GPX4, UBE2L3, DCTN1, CAVIN1, FECH, ENO1, COPS5, PSMA5, UBA3, TUFT1, H6PD, DIABLO, BPNT1, BCL2L13, RCN1, MAP3K20, STOM, ZFYVE19, ATPAF2, RDX, IST1, NEK7, PRPS1, NEDD8, ELOB, NDUFS8, FABP3, ITIH1, TPM1, ATP2A2, MYH1, ATP5IF1, MPST, SYPL1, CNN1, GLRX, AK2, XPO1, EEF1A2, AGPAT1, NUF2, GPS1, SLC29A1, PCYOX1, WARS1, TATDN1, CYB5B, AASDHPPT, XIRP1, HSP90B1, SGCA, TUBA8, AMPD3, PRDX3, UNC45B, TXNRD1, GAPDH, PDIA6, MPC2, CAPN3, MVD, CS, CA3, HIBCH, MCCC2, PPP3R1, TMEM70, PSMA4, MT-ND6, ALDH7A1, EEF2, ANXA2, DAG1, RACK1, CA2, XPNPEP1, BSG, NQO2, SLC4A1, FABP5, CYB5R3, RPL10A, LAP3, DYNLL2, EIF4A2, PCYT2, PGP, PRDX5, TXNDC17, FHOD1, SYPL2, PGM2L1, MYL12A, SNX2, TKT, MT-CO2, TPP1, RCSD1, HSPA5, TMT1A, AIMP1, KARS1, RRAS2, ORM1, LPCAT3, KNG1, IDH3B, NUTF2, RPS20, MYL11, CCT3, HNRNPA1L2, PDLIM3, WDR77, ACTB, PGM1, PSMC1, MYL2, IL2RG, FXR2, CCT2, DNPH1, EIF3E, FIS1, ATP5F1A, OVCA2, PFKFB1, PDHX, YARS1, ACOT1, GPD1L, CHCHD3, ETHE1, NAXD, EHD2, PSMA7, FKBP1A, ADHFE1, ATP5F1B, CCDC158, S100A8, THOP1, BLVRB, TXLNB, PRELP, ATP2B2, PSMD12, ADIPOQ, PPP2R1A, GNPDA1, RAD23B, SPTAN1, HADH, ACTN1, APOB, MYPN, DNAJA2, FLNC, CUL4A, YBX3, MYOZ2, ATIC, ALDH1L1, CHCHD4, TCP1, PSMB3, PDHA1, EMX2, CAPZB, LCP1, OGN, CAMK2A, APRT, CYB5R1, EPHX1, GPX1, HPRT1, KGD4, PLIN4, LAMA2, NAP1L4, MYH7, APOL1, LONP1, MAPT, TSG101, AHSP, COASY, H3-5, SDR39U1, PGM5, ZGRF1, UBAC1, PFN1, COL6A3, CISD2, ESYT1, JUP, MDH1, ISOC2, RPL7A, HMGB1, APPL1, COPS4, ACSL3, NDUFS1, IDI2, FBN1, GYS1, SYNC, SLC34A3, PRR33, ACY1, OLA1, JAM3, SLC2A1, GPX3, ALDH5A1, URM1, CAMK2D, MCTS1, PGK1, ACP1, RAB1B, CDH13, UBQLN2, ARMC1, SPRYD4, PSMD7, ALDH9A1, COX20, TM9SF1, KRT9, H2BC3, TSPAN14, HPX, RPS13, SMURF1, LAMB2, ENO3, KPNB1, CACNA1S, GNB2, MAP2K6, CLU, MYH2, PSMA1, COL6A2, NARS1, PSME1, MUSTN1, FERMT2, CRAT, DECR1, RBKS, NDUFB9, RAB18, ACTA1, ALDH1A1, CHCHD10, DPYSL5, PIAS2, TPSAB1, PPA2, KRT10, C3, COQ9, TPT1, H4C1, SLC16A3, TGFBI, PIN1, CBR1, PADI2, KRT2, GSR, SCCPDH, STBD1, HNRNPU, HACL2, PNPO, FABP4, NDUFS4, CPPED1, MTAP, PPIA, HDGF, TRIM54, PGAM1, L2HGDH, PSMD10, MACROD1, RYR1, CKM, MYL9, NLRX1, SRL, APOC3, DES, TUBB4B, PLG, S100A6, PSMD11, C4B, MAP2K1, NXN, IFIT2, IPO7, MYOM2, NDUFA11, BAG3, CLIP1, APOD, LUM, FBRSL1, SSBP1, PLIN1, PIAS3, DAPK1, ASS1, HEBP1, NDUFA3, RAB11B, GPHN, PPIF, AK3, APEH, APOC2, PRDX6, MYL6B, ARHGDIA, TTR, SYNPO2, PLGRKT, RAB2A, PRKAR1A, RAD54L2, NDUFA12, FAHD2A, NDUFS3, HK1, RAB21, PSME2, MYH13, MAP3K14, TMED5, EEF1B2, LYPLA1, NDUFV2, GGCT, ISOC1, AQP1, OXSR1, FLNA, ACADM, CAT, COQ10A, SCARB2, KPNA3, RHOA, GLRX3, FN1, SNCA, HSPA2, HBB, MYH3, LPP, ACSF2, MT-CO3, SLC25A11, RAB44, EPM2A, EIF4A1, NDUFA1, HHATL, PDLIM7, BPGM, LMAN1, PSMB2, ATP1B1, C1QBP, PSMC3, GDI1, SIRT5, SLMAP, CAMK2G, MAPK12, RIDA, DRC12, ALDOC, HSP90AA1, VCP, NDUFB4, BST2, KCNC1, SPR, RPS18, HSPA4, PBXIP1, ENOPH1, PSMB5, PHKA1, RPL10, SYNPO, EEF1A1, NOL3, PDP1, GLRA2, H3-7, UCHL3, RTCA, NDUFB5, GBE1, CCDC88B, EPRS1, ATP5MJ, LMOD3, NPEPPS, MYH8, APOA4, ATP5PD, CD59, ADSL, DNM1L, PSAP, PGRMC2, PTGR3, RPL36, LYRM7, LDB3, ATP5MF, TOMM70, DDB1, CCT5, APOA1, PFKFB4, HK2, ENDOD1, CCDC112, ACO1, TNNI1, IMPDH2, SLC16A1, NDUFB1, TSPO, RPS6, ECI1, PPP1R2B, PTGR1, ATL2, GBP1, SESN1, NDUFA5, ATP6V1A, GSTT2, UFD1, SDHD, CUTC, VIM, RNH1, HINT2, PARK7, TTN, PCCA, CTSB, TRAP1, SMTN, MGST3, CAVIN2, TUBB3, GUCY1A2, RPL14, BDH1, ESD, SOD1, IDH3A, SERPINB1, SLC25A12, H2AC1, ATP6V1B2, ENTR1, GNB1, BANF1, IARS2, GRHPR, SURF4, AHSG, COMT, NRAP, ETFB, CARNS1, HLA-DRA, PDPR, SNX15, SETSIP, ECH1, CAV3, LTA4H, SDHA, HBG2, PDLIM5, VTN, XRCC5, CANX, TACO1, CLIC1, HSPB2, MDH2, EIF3J, TIMCC, CBR4, LANCL1, MYOT, FLOT2, ZNHIT6, NDUFA10, PFN2, ANXA5, SFXN4, HSPBP1, GSTT1, FGA, TBCB, PPP2R2A, ALDH3A2, NDUFA7, RPL4, LANCL2, SERPINC1, MAP2K3, CAST, TNNT3, CRKL, MCU, IMPA1, CAVIN4, JPT1, ANXA7, TXN, HSPH1, RPS6KA3, RPL27A, MACF1, COPS2, SERPIND1, OTUB1, GET3, NDUFB8, TECR, ALDH2, PERM1, PSMA2, HSPB6, PLIN5, PSMD3, PRKG1, SOD3, EIF4G1, TBCA, EML1, UQCR10, CPT2, GSTO1, EZR, HSPG2, MAVS, ADH5, NDUFA9, NDUFA8, MYH6, ATP1A2, APOBEC2, MAP2K2, ECPAS, TOM1, NDUFA13, CFH, SAMM50, RASA3, MT-ATP6, WDR1, SNTA1, AKR1C3, CNDP2, TSN, HSPB1, MFAP4, COX6C, MAP4, STIP1, FGB, THBS4, RPIA, PNP, RPS12, STRAP, TRIM58, RNPEP, SDHC, COX17, TPD52L2, HSD17B12, RPS9, EPDR1, NID1, MICOS13, COQ7, CCT7, DDI2, DYNC1H1, DPP3, ABHD10, GSTM2, MAT2A, ENO2, DEPTOR, PKIA, CLIC5, PLIN2, NDUFB11, MPI, SNRPD3, SDHB, GALK1, UQCRC2, EIF3CL, CAPNS1, COQ3, HINT1, LYPLA2, SLC25A4, PFDN2, TMEM11, RPL13, CLEC3B, UQCRB, PRDX1, TPM2, LMCD1, HIBADH, EIF3F, DPT, NDUFAF5, MCEE, AHNAK, SYNM, TNNC2, TMED10, CSTB, DUSP3, HBD, SGCB, CYCS, ADK, RPS8, NUCKS1, ANXA11, DYNLRB1, EIF6, NDRG2, S100A4, COL1A1, PEPD, RAP1A, KRT14, MAPRE3, SKP1, NIBAN1, DLD, GYG1, PSMB4, PRDX4, CISD1, STOML2, PRKAA2, ANK1, PSMC5, GABARAP, CORO6, SCRN3, TXNRD2, RAD21, TOMM40, GOT1, SH3BGRL, GLOD4, CD47, CDC42, DDTL, VDAC3, LSS, GSTM3, MTCH2, YWHAQ, SLC35A4, MYH14, SRI, DCN, PTGES3, A2M, MYH9, NEB, FUNDC2, PGAM2, HNRNPD, ACSF3, EIF3A, FBP2, A1BG, NME2, PAK2, PPP3CA, NDUFB7, ACTR1A, CALM1, RARS1, PITRM1, PKM, PAIP1, TNNT1, LYPLAL1, KLHL41, IDH2, SELENBP1, NT5C1A, ADPRS, GC, KRT77, PRKACA, CAPZA2, SFXN1, COL1A2, MT-ND5, ORM2, MFAP5, STX7, CHORDC1, PAFAH1B3, EIF2S1, ELOC, PARVB, NHLRC2, LGALS7, PREP, TXN2, UQCR11, PDCD5, ENDOG, UQCRQ, SERPINA3, GNAI2, ECHS1, SERPINB6, CACNB1, HMGCL, CAND2, PEA15, PPIL1, TCAP, PTGES2, CLTC, PRMT5, NDUFB2, AKR1A1, LDHB, GART, CLYBL, NTMT1, H2BC4, COPS7A, MTHFD1, UCHL5, CYC1, TIMM8A, ACAA2, RPL22, MYL1, USP49, LACTB, DYNC1LI1, COX5A, CD44, RTN4IP1, HSD17B8, MAPRE1, SPEG, LAMC1, CASQ1, SPTB, SCRN2, OPLAH, PPME1, ASPN, PPP3CB, LRPPRC, USP14, VTA1, SLC22A25, FITM1, UBE2V2, UQCRFS1, SERPINF1, CMYA5, GPD1, HBA1, DDOST, ATAD1, APOO, ACTN2, PYCARD, FLOT1, CDK5RAP3, APOC1, SMPX, ETFA, CFI, PSMD8, PSMD2, DYSF, VCL, GALM, PLS3, SUCLG1, GPI, RAB10, TNPO1, PPA1, COX7A2, GMPR, PCMT1, ALDH4A1, CASQ2, MT-ND1, AK1, SUCLA2, TPM3, YWHAG, NKAP, S100A11, PMPCA, CARS1, HEBP2, NDUFAB1, STARD7, GPD2, NT5C3A, OCIAD1, IL18R1, EHBP1L1, TXNDC5, MIF, HSD17B10, HAGH, PSMC2, PAFAH1B1, DTNA, RPL11, S100A9, CRYM, PSMB7, BOLA2, DSTN, VKORC1L1, EEF1G, SLC25A3, CLTB, HADHB, FAM162A, RPS3A, PCDH11X, APIP, CA1, OPTN, S100A10, HSPA9, NIPSNAP2, NIF3L1, YWHAB, MGST2, CRYAB, SYNPO2L, AZGP1, IMMT, CFL1, KRT1, ACAA1, MPP1, PHKG1, TGM2, PSMA3, ACTA2, AHCY, DLST, KRT6A, MYOZ3, FH, NPLOC4, PDIA3, ACOT9, ATP5F1D, MYOM1, OBSCN, TANGO2, NDUFC2, SLC37A4, EIF4E, TUBB, SGCG, SUMO2, COQ6, ITIH4, PSMD4, DPYSL2, PPBP, TIMM50, NIPSNAP3A, MSH5, PPP1CA, CHMP4B, PDCD6IP, HSDL2, ACADSB, ATP5F1C, COX7A1, DHRS7B, ATP1A1, PDXP, NAPA, APOOL, VAT1, TUBA4A, VPS4A, SH3BGR, GLUD1, HSP90AB1, TMEM109, CSRP3, KNTC1, GRB2, COPS3, NDUFV1, MYOZ1, PSMC4, DHCR24, RPL19, COL4A2, HSPA1A, MSN, KRT17, SNX3, AMBP, CLEC14A, SBSN, CALU, COX8A, PTRHD1, CD99, INTS10, P4HB, ILK, UCHL1, NUCLEOLIN, DSP, NPM1, PSMD6, PRKX, COA6, NDUFS5, BLMH, COX4I1, TAGLN2, PCBP1, DMD, TNNI2, DCTPP1, GARS1, PEBP1, GSTK1, APOE, SARS1, NDUFB3, HSPD1, S100A13, CCT6A, HSPB3

Column: FSB2-39-e71163-s003.xlsx-ST3-Supplementary_Table_3_Statistical_output_of_within-subject_one-way_ANOVA_in_protein_abundance_-_related_to_Figure_3_A
Genes (738): CNBP, KCNC1, MYH14, MT-CO3, SPAG1, FHOD1, HK1, ANXA2, DNMT1, HBB, JPH1, CORO6, ECI2, GSTK1, HDGF, MACF1, COQ3, TXNRD2, TPP1, MYOZ2, AQP1, DDAH2, LDHA, VCL, TNNT1, COPS8, HSPB3, GGCT, FITM1, AGL, SNX2, FABP4, CD40LG, MTCH2, FIS1, NDRG2, CD44, FBN1, SSBP1, UCHL3, CCN6, PLIN4, PHB2, PLCD4, TPP2, MGST2, HEBP1, ILK, PRR33, NEK7, TBCA, ISOC1, MFAP4, HAGH, EPDR1, GNAI2, UBE2K, NUTF2, AIMP1, CSN2, PARVB, DENR, VBP1, CAB39, HACL2, RAD21, GLOD4, PPTC7, ANXA11, MYH2, GSTO1, VDAC3, FN1, PGM1, NPLOC4, UBA3, AIFM1, ACY1, MPC2, AZGP1, TBCB, MRS2, ACTN2, CLIP1, UBAC1, TRAP1, TGM2, ADIRF, MYOM3, JPH2, SERPINF1, HHATL, HIBCH, EPB42, CBR4, CAV3, DCTN3, ELOC, MYOZ3, GSTM1, CALM1, TIMM9, HSPB8, SYCP2, LDB3, PCCA, PLIN2, PRDX1, DCPH1, MCEE, TNNT3, STRAP, GET3, GSTT1, LUM, MYL9, AHSG, PSMD4, PGK1, IDH3A, APOC2, PFDN4, ITIH4, CD36, CALU, APOH, STOM, CDC27, DMD, FSCN1, APOO, PON1, HRG, MFAP5, MYBPH, ABRA, COPS4, GPHN, PRDX6, OPLAH, COX6C, RRAS2, ASPA, DDI2, OSBP, HK2, ADH1A, STBD1, DDTL, MYL3, ADK, CASQ2, EHD1, CAPZB, NIT2, USO1, TOMM40, FLOT2, DSG1, MT-CO1, UFD1, TMED5, GSTM4, ECH1, UCHL5, NIT1, DTNA, APOA1, RAD54L2, ACTB, HEBP2, DYSF, COPS6, MT-CYB, JAM3, GMPR, RBX1, NUF2, PHB1, SAR1B, ACSL1, MPI, COPS5, ETHE1, SDHB, CAND2, ACADS, VDAC2, SAMM50, PRDX4, INTS10, AOC3, CRYAB, PPBP, MYH8, IDH3G, VPS4A, ISOC2, TOM1, TKT, FLOT1, TSN, TUFT1, GRHPR, A1BG, HBG2, MYLK2, CAP2, AP1B1, COPS7A, ACSF3, PPIF, CYB5B, GLRX3, HBG1, RTCA, PSMD6, RAB1B, DCXR, MAP4, THRB, IFIT2, C6orf58, CASQ1, CMYA5, DCN, CALR, GAMT, HBD, DHRS7, SYNC, ACADM, PYGM, PADI2, ZFYVE19, DCTN1, GRB2, RAB10, PERM1, TXLNB, HMGB1, CMC1, UCHL1, LAMB2, IPO7, ARMC1, MYH11, ADHFE1, CUTC, SLC25A6, RYR1, C1QBP, GPD1L, SPTBN1, MT-CO2, CLIC4, TPM3, STAC3, EEF1A1, CRYM, LAMC1, ERVMER34-1, THOP1, AMPD3, AMBP, LXN, AAMDC, STX7, PSME2, DPP3, SESN1, PFDN2, PANK4, MYH7B, KPNB1, CD46, PEBP1, LMCD1, NCKAP1, MICOS13, HSD17B10, PIAS2, ACOT9, SGCA, MCU, STIP1, MCTS1, SMYD1, RAB21, HMGCL, UQCRQ, CPT1B, LMAN1, PLEC, TIMM13, ATP5MG, STAT3, ECI1, ELOB, UQCC1, UQCRH, APOB, SMAD9, CISD1, ATP5PO, HINT2, MCCC2, OPA1, APOD, PSMF1, ACTA1, EIF1, APEX1, PSMD7, COX8A, HSPB1, SNX15, RHOA, MYOZ1, ACTN3, ZGRF1, SLC34A3, GSTM2, PPIL1, ANXA3, NXN, EEF1D, EPB41, ATAD1, VAT1, CHCHD4, ETFA, EIF3F, OVCA2, TXNRD1, PARK7, TYRP1, ANXA4, SPEG, SCN2A, CDC42, ENTR1, HUWE1, STIM1, ANXA5, TMOD4, CHP1, DECR1, CAND1, PHPT1, PIAS3, ACSL3, PLIN3, SBSN, GSTZ1, CCT6A, RIDA, ATP5PD, MTAP, SKP1, ATP5PF, RTN2, PROB1, COX5A, NID1, CRKL, SURF4, SPTA1, MYH9, XPNPEP1, CPNE3, S100A6, ABCD2, CUTA, ALDH5A1, TSPO, CYRIB, ORM1, PAK2, SUOX, ACOT2, MYH7, PEPD, MGST3, NAMPT, TNNI2, SLC37A4, PPM1A, CMBL, ACTN1, GSTM3, NOL3, NTMT1, APOC3, UQCRC1, ETFB, FLNC, GFM1, COQ8A, FXR2, IDH3B, CAV1, PAFAH1B1, LACTB, IGFN1, UQCRC2, REEP5, KNTC1, UQCRB, PSMD9, NME2, CENPU, IVD, GALK1, FHL3, HDHD5, FABP5, DDB1, PREP, APOA2, PTGR3, BOLA2, BAG3, CPT2, EEF1B2, TIMM50, OTUB1, GPX1, CUL4A, RPN1, ADPRS, LSS, CNDP2, DDOST, BIN1, AHCY, PHKG1, CLYBL, NRAP, TIPRL, CDKL3, UBE2N, ALDH2, PPP2R1A, KNG1, CBR1, DAG1, DHX9, OBSCN, RALA, XRCC5, LPP, MLIP, PRDX3, SGCG, COX5B, SYPL2, PGM5, MAVS, COQ6, UBE2M, MYH6, EIF3J, RAN, GPX4, NQO2, PFDN5, PDCD6, STX4, EMX2, SMPX, WDR77, TRDN, ERAP1, RAB2A, VAMP2, DDAH1, PDIA3, LMNA, APEH, SUMO2, GCDH, TLN1, CSN3, GPD2, TMX3, PTGES2, HSPB2, PCBP1, NPM1, PDP1, ARPC4, CFB, NT5C, LAMA2, PDIA6, EEF1G, ANXA6, ITIH1, TACO1, ARF1, TPD52L2, EPM2A, CLIC5, DOCK7, P4HB, SYNPO, SYPL1, CLIC1, SSPN, MYG1, MYH13, SERPINA1, GBP1, CYCS, PRKX, ISCA2, IPO5, APOA4, NLRX1, MYPN, PGAM2, SMTN, TNNC1, MYH1, RPIA, SNTB1, ACSF2, PSMD2, IMPA2, CDC37, PRDX2, HSPB6, PUDP, PURA, ATP5ME, DUS3L, APOL1, SYK, PEA15, RAB5B, SNX3, DRG2, NUCKS1, GSTP1, SERPINA3, RCN1, PPIA, MCAT, BLVRB, PAIP1, HNRNPU, IST1, ESYT1, PCCB, COX17, ALDOC, ITIH2, RACK1, UBA1, ADH5, LDHD, ACTN4, MECR, APOE, RAP1A, ECPAS, NME1, SPRY4, ACOT1, DNM1L, CD47, TWF2, CISD2, GALM, THBS4, PMPCB, ARL6IP5, PPP5C, HSDL2, PTGR1, MT-ATP6, FMOD, PLIN5, AMPD1, MYL1, EIF3E, MYOM2, TXNL1, MTPN, QDPR, FLNA, MYL6B, TPM1, ALDOA, ASPN, UQCR10, SLMAP, COA6, TNNC2, CD99, NKAP, COQ5, AHSP, HNRNPK, PPM1B, PRPS1, OLA1, PRG4, VDAC1, FXN, BTAF1, PDCD5, GANAB, PGP, SLC26A3, BLMH, PNPO, TNNI1, VAPA, GPX3, TPM2, PPME1, IAH1, COMT, EHD2, MSH5, COQ7, DLD, MYOM1, OPTN, PPP1CA, SFXN4, PTGR2, PSMD3, IDI2, EEF2, RSU1, CYP21A2, EIF3A, CSRP3, COQ9, SAA4, HADHA, PRDX5, XRCC6, GLRX5, TNPO1, PA2G4, FHL1, PSMD1, IGLL1, FKBP3, CD59, PLIN1, PRMT1, TPT1, MYL6, HSPB7, ATF1, ACYP2, RTN4, PSMD8, UQCR11, SNTA1, PABPC4, WDR87, COX20, APOC1, PTPA, PDPR, HADHB, GYS1, IL2RG, BST2, RAC1, OXSR1, IGK, HSPA9, DAPK1, BPNT1, HNRNPD, RPL14, TUFM, PSME1, NEDD8, ASAH1, RAB18, SDHA, ACAT1, ANK1, LMOD3, CSE1L, CNN1, BCAP31, CUL5, IMPA1, SERPINF2, SGCB, MYH3, TECR, SCRN2, LYRM7, RBKS, COASY, URM1, BANF1, SGCD, BCAT2, SNRPD3, PRELP, ANXA1, XIRP1, VTA1, RAB7A, BZW2, HINT1, BDH1, SFXN1, MAPT, LDHB, DCTN2, RASA3, XPO1, MIF, DNPH1, CZIB, GLRA2, LAMP2, SCRN3, ACAA1, WDR1, PGAM1, PIN1, ANXA7, HPRT1, FAHD1, RAB44

Column: FSB2-39-e71163-s002.xlsx-ST4-Unnamed_1
Genes (615): BIN1, MYL6B, ECHS1, ECH1, GPT, VDAC2, CAND2, ANKRD2, COX5B, TPM2, SLC4A1, NDUFB3, RTN2, SDHA, KLHL40, CAPN1, UNC45B, OBSCN, AMPD1, NDUFAB1, ATP5F1B, IMMT, MYH7B, NME2, BSG, ENO3, CCDC158, SNX2, ALDH1A1, PLIN4, TUBA4A, HSPE1, AMBP, NDUFA9, ENO1, PRDX5, RAC1, OPA1, APOBEC2, YWHAG, ACTR1A, FGB, COX5A, GSTO1, ATP2A2, CAPNS1, TOLLIP, EIF4A2, CAVIN1, S100A1, TPM1, PRDX4, ALDH1B1, SDHB, CMPK1, ANXA2, SMTNL1, ADSL, ACTA2, MIF, GYG1, ADSS1, HBG1, APOA2, AK2, HBD, GOT2, IPO7, S100A4, CRYAB, SRL, PCMT1, TXNDC17, A2M, AGL, ATP5PD, OLA1, CS, MDH1, LDHB, ETFA, MYBPC2, MYBPC1, RNH1, DPYSL3, UCHL1, NDUFA10, CCT8, HADH, MYLK2, PCBP1, NDUFB8, LDB3, HSPB7, HBA1, IDH2, APOA1, ALDH9A1, PRDX3, APOB, S100A6, RYR1, WDR1, COL1A2, AK3, SYNPO2L, COX4I1, IAH1, ST13, RTN4, RPLP2, ACTN3, KRT2, UQCRFS1, PSME2, PEBP1, RPS6KA3, FLNA, MYL1, HSPB1, MYL3, TF, HNRNPA2B1, CAP2, GSTM3, CCT4, PKM, DAG1, SERPINA1, RPSA, CASQ2, PHB2, CAPZA2, PHKA1, PRKAR2A, RIDA, TRAP1, FIS1, ANXA5, FH, AHNAK, NEB, PSMD1, COQ3, HBB, NDUFS8, NPEPPS, LAMB2, HK1, PLEC, PSMC6, PLIN3, EIF3J, PTGR2, CA2, MYOM3, ATP5F1A, HHATL, LAMA2, CISD1, UGP2, NDUFB9, ERLIN2, STOM, CAMK2D, YWHAB, P4HB, MYH1, MYOZ1, TNNC1, SSBP1, STIP1, HINT1, CUTA, PGK1, SLC25A3, PGD, TNNI2, AHCY, CPPED1, GOT1, GPD1L, PSMA4, DLAT, ALDOA, ALDH5A1, ACO1, GSR, DPYSL2, DES, SUCLA2, ACAA2, SPTB, CALM1, RAD23A, ENO2, NDUFV1, ETFB, LRRC20, PPP2R1A, ALAD, PDHB, COQ8A, WDR87, CACNA1S, ACTN1, FTH1, HSPA5, COL6A1, ATP5PB, DMD, MB, PHKG1, APOD, TPM3, ECPAS, PYGM, ACSL1, FLNC, HSPA1A, TPI1, MAPK12, EEF1A2, C4B, RAN, PDCD6IP, CCT3, CAPN2, EIF5A, GSTP1, HADHB, RDX, CA3, AHSP, LMNA, CANX, MYH9, SOD2, IDH3A, CRYZ, COPS8, PARK7, EIF4A1, XIRP1, SAMM50, SPTA1, PFN1, SLC25A11, LANCL1, PRMT1, HSPD1, CSRP3, SCRN2, HSP90AB1, GC, HSPA8, NDUFV2, UBA1, LACTB, NME1, PDHA1, SLC25A20, ACO2, HPX, MSN, ACADM, PRDX2, ACADVL, CP, KLHL41, PREP, FKBP3, FABP3, PRDX1, TNNT1, PSMB1, TNNC2, SMYD1, SLC2A1, NOL3, CYB5R1, SAR1B, NARS1, PSMA6, NDUFS5, ORM1, NDUFS2, TPT1, UBE2L3, TCAP, CRYM, MYL11, NNT, GSTM2, SYNPO2, KRT10, VIM, PFN2, PSMC2, AIFM1, YWHAE, CCT5, MAP2K1, MYH2, MACROD1, MYOM1, NDUFS6, USP5, CKMT2, ATP1A2, HNRNPK, ATP5PO, ARF1, DGLUCY, OGDH, QDPR, ESD, DCXR, COX6C, PRPS1, DBI, GPI, H1-2, PRDX6, GLRA2, YWHAZ, GDI1, PRKAR1A, ACAT1, ATIC, NDUFB4, BAG3, ATP5MF, KPNB1, PHPT1, DNM1L, USP14, BANF1, MYOT, HSDL2, UBE2N, TUFM, SPR, CA1, AAMDC, QARS1, PSMA5, PACSIN3, LAP3, CPT1B, VCL, HIBADH, BLVRB, TTN, DCTN1, STAC3, SMURF1, EEF1D, MAP4, FGG, PSMB5, COQ9, TIMM13, GLUD1, CAV1, CAST, PRKACA, HBG2, NACA, ACTN2, MYBPH, ECI1, TOM1, MAPRE2, MSH5, DUSP3, FBP2, LGALS1, RAD54L2, GNAI2, LRPPRC, NDRG2, MYH7, SLC25A4, SERPINC1, DLST, ANXA11, PSMA1, CFL1, GPD1, PGRMC2, HSP90B1, ACADSB, FBN1, NAMPT, NAPA, COX7A1, GATD3, ATP5MJ, ALDH7A1, MT-CO2, MYH6, PCBD2, PRKCSH, PGM1, PHKB, NPM1, HEBP2, GPX1, ALB, TUBA8, ANXA7, NSFL1C, COL6A3, NDUFA8, RPL7A, GPD2, DECR1, ORM2, HSP90AA1, PCYOX1, FABP5, L2HGDH, C3, PPP1R7, RPS27A, NDUFA5, AK1, TTR, GAPDH, CACNA2D1, ARL6IP5, TAGLN, PFKM, LMCD1, ANXA6, ATP5F1D, AKR1B1, ACOT2, PADI2, LDHA, CKB, PDLIM5, ACTB, TUBB4B, HP, SYPL2, BDH1, PPIA, CBR1, HAGH, GYS1, KNG1, GDI2, CLTC, COL6A2, USO1, GSTK1, CDC42, ATP5ME, COQ6, HSPA4, PSMC4, KRT9, FGA, HSPA9, PRMT5, CYB5R3, SMTNL2, EEF1A1, PNPO, HPR, ATP1A1, VCP, PHB1, CAPZB, MDH2, ISOC2, SH3BGR, NDUFA13, RAB11B, H4C1, CAT, SGCA, PSMD2, FHOD1, HSPA2, PSMB6, BPGM, ATP2A1, NDUFS1, PGAM1, RAB1B, EPHX1, PGAM2, ACADS, DYSF, ALDH2, ETFDH, PSMA2, VDAC3, GAMT, SERPINB6, KPNA4, APEH, PDIA3, JSRP1, TNNI1, TNNT3, EEF1B2, EEF1G, LUM, IDH1, PSAP, ADPRHL1, CASQ1, ATP1B1, CYCS, VTN, YWHAH, PDHX, PLCD4, PDLIM3, NDUFB10, RAD23B, PSMC5, TLN1, GBE1, NDUFB1, VDAC1, GSN, ACTA1, TRIM72, NAXE, UBE2V1, NDUFS3, DDB1, PPP1R3A, NIPSNAP2, SELENBP1, OXSR1, GLO1, LYPLA1, DHRS7, HADHA, ATP5MG, PSMD3, ACOT1, TUBB, CMBL, EZR, UQCRC1, ATP5F1C, PCCA, FHL1, CRAT, PNP, MYOZ3, UQCRB, GLRX3, SOD1, CCT2, CCT6A, FHL3, ALDOC, PSME1, MYOM2, CALU, SLC25A12, MYL6, COX6B1, COQ5, DLD, GRHPR, ACYP2, NUTF2, COXFA4, DDX19A, ANXA1, PSMA7, HSPB6, NIT2, SERPINA3, CAB39, NDUFC2, NT5C3A, CYC1, MAP3K14, MYL2, UQCRC2, CFL2, KRT1, GLRX5, CKM, NDUFA6, COL4A1, IMPA1, ME1, IPO5, CHCHD3, SNCA, AHSG, ALDH4A1, TBCA, UBAC1, EEF2, CCDC112, UQCRH, IARS2, TUBB3, SYNM, STBD1, PLN, NDUFB11, UCHL3
